Paper: PMC4509686
Source: Rummagene, which extracts columns of genes from supplementary tables. Genes are given as human symbols even where the study used another organism, and not in the table's order.

Column: v1.xml-Table_2-Unnamed_1
Genes (17): RAD51, COL18A1, E2F5, RAD23A, JUNB, ING1, ERBB4, KMT2A, RAD50, CUL2, FOSB, BAG1, LYN, CDK4, COMT, ILK, PCNA

Column: v1.xml-Table_3-Symbol
Genes (5): BAG1, TFDP1, ERBB4, IFNGR1, ING1
